Paper: PMC9502059
Gene lists read by software from the paper's tables and supplementary files (Rummagene). Names were converted to human gene symbols, whatever the organism studied; row order is not kept.

Column: mmc2.xlsx-Table_S3-Gene
Caption: associated with more than one gene. These were manually associated with a single gene (**Table S1**)  Data S1. Tables S1–S10
Genes (341): ABCC6, ABCC8, ABCC9, ABCD4, ACAD9, ACADM, ACADVL, ACAT1, ACVRL1, ADA, ADAMTS13, AGL, AGRN, AHCY, AK2, ALDH7A1, ALDOB, ALG14, ALPL, AMN, AQP2, ARG1, ARPC1B, ASL, ASS1, ATP6V0A4, ATP6V1B1, AVPR2, BCKDK, BLNK, BRCA2, BRIP1, BTD, BTK, C3, C5, C6, C7, C9, CA5A, CACNA1C, CACNA1D, CASR, CBLIF, CBS, CD3D, CD3E, CD46, CD79A, CD79B, CDKN1C, CFB, CFD, CFH, CFHR1, CFI, CFP, CFTR, CHAT, CHRNA1, CHRNB1, CHRND, CHRNE, CLCN7, COL13A1, COLQ, COQ2, COQ4, COQ6, COQ7, COQ8A, COQ8B, COQ9, CPOX, CPS1, CPT1A, CSF3R, CTPS1, CUBN, CXCR4, CYBA, CYBB, CYP11A1, CYP11B1, CYP11B2, CYP17A1, CYP21A2, DBT, DCLRE1C, DDC, DGAT1, DKC1, DLD, DMD, DOCK8, DOK7, DPAGT1, DSP, EFL1, EIF2AK3, ELANE, ENPP1, ERCC4, ETFA, ETFB, ETFDH, ETHE1, F13A1, F13B, F2, F8, F9, FAH, FANCA, FANCB, FANCC, FANCD2, FANCE, FANCF, FANCG, FANCI, FANCL, FAS, FBP1, FERMT3, FLAD1, FOXA2, FOXN1, FOXP3, G6PC1, G6PC3, G6PD, GAA, GALE, GALK1, GALT, GAMT, GATA1, GATA4, GATA6, GCDH, GCH1, GCK, GFPT1, GLIS3, GLRA1, GLRB, GLUD1, GOT2, GPD1L, GRIN2A, GUSB, HADH, HADHA, HADHB, HAX1, HBA1, HBA2, HBG2, HCFC1, HESX1, HK1, HLCS, HMGCL, HNF1A, HNF4A, HPD, HSD3B2, IDUA, IER3IP1, IGLL1, IL10RA, IL10RB, IL2RB, IL2RG, IL7R, INS, IRAK4, ITGB2, IVD, JAK3, KCNJ11, KCNJ8, KCNQ1, KCNQ2, KCNT1, KDSR, LAMTOR2, LHX3, LHX4, LIPA, LMBRD1, LRP4, LYST, MAD2L2, MC2R, MCCC1, MCCC2, MMAA, MMAB, MMACHC, MMADHC, MMUT, MNX1, MOCS1, MRAP, MTR, MTRR, MUSK, MVK, MYH7, MYO9A, MYSM1, NAGS, NBN, NCF1, NCF2, NCF4, NEUROG3, NHEJ1, NNT, NPC1, NPC2, NR3C2, NR5A1, OTC, OXCT1, PAH, PCBD1, PCCA, PDSS1, PDSS2, PGM1, PGM3, PHEX, PHGDH, PIK3R1, PKD1, PKD2, PKLR, PLPBP, PMM2, PNPO, POR, POU1F1, PREPL, PRF1, PRKDC, PROP1, PRRT2, PSAT1, PSPH, PTF1A, PTS, QDPR, RAB27A, RAG1, RAG2, RAPSN, RFWD3, RFX6, RFXANK, RPL11, RPL15, RPL18, RPL26, RPL27, RPL35, RPL35A, RPL5, RPS10, RPS15A, RPS17, RPS19, RPS24, RPS26, RPS27, RPS28, RPS29, RPS7, RYR1, SBDS, SCN1A, SCN2A, SCN3A, SCN4A, SCN5A, SCN8A, SCNN1A, SCNN1B, SCNN1G, SERPINA1, SGPL1, SH2D1A, SI, SLC13A5, SLC16A1, SLC18A2, SLC18A3, SLC19A3, SLC22A5, SLC25A1, SLC25A13, SLC25A15, SLC25A20, SLC2A1, SLC35A2, SLC37A4, SLC39A8, SLC46A1, SLC52A2, SLC52A3, SLC5A1, SLC5A7, SLC6A5, SLX4, SMN1, SNAP25, SRP54, STAR, STAT5B, STX11, STXBP2, TAT, TBX19, TCF3, TCN2, TH, THBD, TNFRSF11A, TSC1, TSC2, TSR2, TTC7A, UBE2T, UCP2, UNC13D, VAMP1, VPS45, WAS, XIAP

Column: mmc2.xlsx-Table_S4-Gene
Caption: associated with more than one gene. These were manually associated with a single gene (**Table S1**)  Data S1. Tables S1–S10
Genes (309): ABCC6, ABCC8, ABCD4, ACAD9, ACADM, ACADVL, ACAT1, ACVRL1, ADA, ADAMTS13, AGL, AGRN, AHCY, ALDH7A1, ALDOB, ALG14, ALPL, AMN, AQP2, ARG1, ARPC1B, ASL, ASS1, ATP6V0A4, ATP6V1B1, AVPR2, BCKDK, BLNK, BRCA2, BTD, BTK, C3, C5, C6, C7, C9, CA5A, CACNA1C, CACNA1D, CASR, CBLIF, CBS, CD3D, CD3E, CD79A, CD79B, CDKN1C, CFB, CFD, CFP, CFTR, CHAT, CHRNA1, CHRNB1, CHRND, CHRNE, CLCN7, COL13A1, COLQ, COQ2, COQ4, COQ6, COQ7, COQ8A, COQ8B, COQ9, CPOX, CPS1, CPT1A, CSF3R, CUBN, CXCR4, CYBA, CYBB, CYP11A1, CYP11B1, CYP11B2, CYP17A1, CYP21A2, DBT, DCLRE1C, DDC, DGAT1, DKC1, DLD, DMD, DOCK8, DOK7, DPAGT1, DSP, EFL1, EIF2AK3, ELANE, ERCC4, ETFA, ETFB, ETFDH, ETHE1, F13A1, F13B, F2, F8, F9, FAH, FANCA, FANCB, FANCC, FANCD2, FANCE, FANCF, FANCG, FANCI, FANCL, FAS, FBP1, FERMT3, FLAD1, FOXA2, FOXN1, FOXP3, G6PC1, G6PC3, G6PD, GAA, GALE, GALK1, GALT, GAMT, GATA1, GCDH, GCH1, GCK, GFPT1, GLIS3, GLRA1, GLRB, GLUD1, GOT2, GUSB, HADH, HADHA, HADHB, HAX1, HBA1, HBA2, HCFC1, HESX1, HK1, HLCS, HMGCL, HNF1A, HNF4A, HPD, HSD3B2, IDUA, IGLL1, IL10RA, IL10RB, IL2RB, IL2RG, IL7R, INS, IRAK4, ITGB2, IVD, JAK3, KCNJ11, KCNQ1, KCNQ2, KCNT1, LAMTOR2, LHX3, LHX4, LIPA, LMBRD1, LRP4, LYST, MAD2L2, MC2R, MCCC1, MCCC2, MMAA, MMAB, MMACHC, MMADHC, MMUT, MOCS1, MRAP, MTR, MTRR, MUSK, MVK, MYO9A, MYSM1, NAGS, NBN, NCF1, NCF2, NCF4, NEUROG3, NHEJ1, NNT, NPC1, NPC2, NR3C2, NR5A1, OTC, OXCT1, PAH, PCBD1, PCCA, PDSS1, PDSS2, PGM1, PGM3, PHEX, PHGDH, PIK3R1, PKLR, PLPBP, PNPO, POR, POU1F1, PREPL, PRF1, PRKDC, PROP1, PSAT1, PSPH, PTF1A, PTS, QDPR, RAB27A, RAG1, RAG2, RAPSN, RFWD3, RFXANK, RPL11, RPL15, RPL18, RPL26, RPL27, RPL35, RPL35A, RPL5, RPS10, RPS15A, RPS17, RPS19, RPS24, RPS26, RPS27, RPS28, RPS29, RPS7, RYR1, SBDS, SCN1A, SCN2A, SCN3A, SCN4A, SCN5A, SCN8A, SCNN1A, SCNN1B, SCNN1G, SH2D1A, SI, SLC16A1, SLC18A2, SLC18A3, SLC19A3, SLC22A5, SLC25A1, SLC25A13, SLC25A15, SLC25A20, SLC2A1, SLC37A4, SLC39A8, SLC46A1, SLC52A2, SLC52A3, SLC5A1, SLC6A5, SLX4, SMN1, SNAP25, SRP54, STAR, STX11, STXBP2, TAT, TBX19, TCF3, TCN2, TH, TNFRSF11A, TSC1, TSC2, TTC7A, UBE2T, UCP2, UNC13D, VAMP1, VPS45, WAS, XIAP

Column: mmc2.xlsx-Table_S5-Gene; mmc2.xlsx-Table_S6-Gene
Caption: associated with more than one gene. These were manually associated with a single gene (**Table S1**)  Data S1. Tables S1–S10
Genes (281): ABCC6, ABCC8, ABCD4, ACAD9, ACADM, ACADVL, ACAT1, ACVRL1, ADA, ADAMTS13, AGL, AGRN, AHCY, AK2, ALDH7A1, ALDOB, ALG14, ALPL, AMN, AQP2, ARG1, ARPC1B, ASL, ASS1, ATP6V0A4, ATP6V1B1, AVPR2, BCKDK, BLNK, BRCA2, BRIP1, BTD, BTK, C3, C5, C6, C7, C8A, C8B, C9, CA5A, CACNA1C, CACNA1D, CASR, CBLIF, CBS, CD3D, CD3E, CD79A, CD79B, CDKN1C, CFB, CFD, CFP, CFTR, CHAT, CHRNA1, CHRNB1, CHRND, CHRNE, CLCN7, COL13A1, COLQ, COQ2, COQ4, COQ6, COQ8A, COQ8B, COQ9, CPOX, CPS1, CPT1A, CSF3R, CTPS1, CUBN, CYBA, CYBB, CYP11A1, CYP11B1, CYP11B2, CYP17A1, CYP21A2, DBT, DCLRE1C, DDC, DGAT1, DKC1, DLD, DMD, DOCK8, DOK7, DPAGT1, DSP, EFL1, EIF2AK3, ELANE, ERCC4, ETFA, ETFB, ETFDH, ETHE1, F13A1, F13B, F2, F8, F9, FAH, FANCA, FANCB, FANCC, FANCD2, FANCE, FANCF, FANCG, FANCI, FANCL, FAS, FBP1, FERMT3, FLAD1, FOXN1, FOXP3, G6PC1, G6PC3, G6PD, GAA, GALE, GALK1, GALT, GAMT, GCDH, GCH1, GCK, GFPT1, GLIS3, GLRA1, GLRB, GOT2, GUSB, HADH, HADHA, HADHB, HAX1, HBA1, HBA2, HESX1, HK1, HLCS, HMGCL, HNF1A, HNF4A, HPD, HSD3B2, IDUA, IL10RA, IL10RB, IL2RB, IL2RG, IL7R, INS, IRAK4, ITGB2, IVD, JAK3, KCNJ11, KCNQ1, KCNQ2, KCNT1, LHX3, LHX4, LIPA, LMBRD1, LRP4, LYST, MC2R, MCCC1, MCCC2, MMAA, MMAB, MMACHC, MMADHC, MMUT, MOCS1, MRAP, MTR, MTRR, MUSK, MVK, MYO9A, MYSM1, NAGS, NBN, NCF1, NCF2, NCF4, NEUROG3, NHEJ1, NNT, NPC1, NPC2, NR3C2, NR5A1, OTC, OXCT1, PAH, PCBD1, PCCA, PDSS1, PDSS2, PGM1, PGM3, PHEX, PHGDH, PIK3R1, PKLR, PLPBP, PNPO, POR, POU1F1, PREPL, PRF1, PROP1, PSAT1, PSPH, PTF1A, PTS, QDPR, RAB27A, RAG1, RAG2, RAPSN, RFWD3, RFXANK, RYR1, SBDS, SCN1A, SCN2A, SCN3A, SCN4A, SCN5A, SCN8A, SCNN1A, SCNN1B, SCNN1G, SH2D1A, SI, SLC16A1, SLC18A2, SLC18A3, SLC19A3, SLC22A5, SLC25A1, SLC25A13, SLC25A15, SLC25A20, SLC2A1, SLC37A4, SLC39A8, SLC46A1, SLC52A2, SLC52A3, SLC5A1, SLC6A5, SLX4, STAR, STX11, STXBP2, TAT, TBX19, TCF3, TCN2, TH, TNFRSF11A, TSC1, TSC2, TTC7A, UNC13D, VAMP1, VPS45, WAS, XIAP

Column: mmc2.xlsx-Table_S8-Gene
Caption: associated with more than one gene. These were manually associated with a single gene (**Table S1**)  Data S1. Tables S1–S10
Genes (54): ABCC8, ACAD9, AHCY, ALDH7A1, ALDOB, ALG14, ALPL, BRCA2, BTD, CACNA1D, CFTR, CHRNA1, COQ4, CYP21A2, DLD, DSP, ETHE1, F13A1, FERMT3, FOXP3, G6PD, GAA, HADHB, HNF1A, HNF4A, IL2RG, KCNQ1, KCNQ2, KCNT1, MCCC2, MMACHC, MMUT, NPC1, NR3C2, OTC, PCCA, PGM1, PKLR, PLPBP, PNPO, PRF1, RAPSN, RYR1, SBDS, SCN1A, SCN2A, SCN4A, SCN5A, SCN8A, SI, SLC19A3, SLC25A15, SNAP25, WAS

Column: mmc2.xlsx-Table_S10-Gene
Caption: associated with more than one gene. These were manually associated with a single gene (**Table S1**)  Data S1. Tables S1–S10
Genes (16): ALDH7A1, BTK, CACNA1C, F13A1, F8, HADHB, IL2RG, KCNQ2, NPC1, OTC, PGM1, SCN1A, SCN2A, SI, SLC19A3, SLC25A15
